Source: Rummagene, which extracts columns of genes from supplementary tables. Genes are given as human symbols even where the study used another organism, and not in the table's order.

Genes (44): LAMB3, LY96, PNRC1, KPNA7, MVP, ANKRD42, KLHL30, APOL6, SEMA4B, ORAI3, MB, LCN2, GTF2IRD2B, IFIT1, FGF1, PTAFR, MGLL, BIRC3, CDA, PLAU, ELF3, DEPP1, TM4SF1, CCRL2, SLC22A4, ANGPTL4, KIAA0513, MXD4, IFIT2, DHRS3, GSN, IFIT3, AHNAK2, SEMA7A, HMOX1, TMC4, TJP3, ATOSA, CD68, BMF, STING1, TRANK1, FGFBP1, CSF1R
Column: oncotarget-08-100176-s002.xlsx-Table_S1-Supplementary_Table_1
Caption: commonly up-regulated in response to the suppression of the β-catenin/TCF7L2 complex (Figure 1A and **Supplementary Table 1**)

Genes (19): CD68, MVP, KPNA7, HMOX1, FGFBP1, DEPP1, KLHL30, IFIT1, ANXA8L1, PLAU, MB, PTAFR, ANXA8, AHNAK2, BMF, IFIT2, ANGPTL4, ELF3, APOL6
Column: oncotarget-08-100176.nxml--Fold_change
Caption: of β-catenin or TCF7L2. First, we performed gene expression profile analyses of SW480 and HCT**1**  List of the top 20 up-regulated genes in CRC cells treated with β-catenin or dnTCF7L2HCT116 (siβ-catenin)ANGPTL4ANXA8ANXA8L1ANXA8L2KPNA7IFIT1C10orf10MBCD68PLAUKLHL30IFIT2PTAFRHMOX1BMFFGFBP1AHNAK2ELF3APOL6MVP

Paper: PMC5725011
